Paper: PMC13678103
Source: Rummagene, which extracts columns of genes from supplementary tables. Genes are given as human symbols even where the study used another organism, and not in the table's order.

Column: v1.xml-Table_1-exposure; mmc3.xlsx-S5_Colocalization-exposure
Genes (8): AIF1, APOM, B3GAT3, BTN3A3, CD177, FCGR3B, MICA, TAPBP

Column: mmc3.xlsx-S1_cellchatDB-ligand
Genes (5): AIF1, C1QA, IL1B, ITGAM, TNFSF13

Column: mmc3.xlsx-S3_MR_in_Icelandic_cohort-exposure
Genes (92): ACAT2, AIF1, ALDH2, APOM, ARHGEF25, ATOX1, B3GAT3, BCAM, BMPER, BTN3A3, C4BPA, C5, CCDC134, CCL28, CCL5, CD177, CD46, CD93, CHRDL2, CLIC5, CLN5, CRP, CST1, CTSB, CXCL16, DARS2, DPEP1, DYNLL2, EFEMP1, ELMO1, EPB41, EPHA5, EPHB1, F11, F2, FCGR3B, FLRT3, GMPR2, GPT, GUK1, GZMA, HEBP1, HP, HSPA1B, ICAM5, IL16, IL1R1, IL22, IL6ST, ITIH4, KIR2DL3, LILRB1, LIMA1, LINGO1, LY6G6D, MAN1C1, MBL2, MICA, MMP1, MMP7, NCF1, NPNT, NPTX1, NTM, PCYOX1, PDGFRB, PDK1, PLAUR, PTGDS, PTHLH, RAB31, RAB6B, RMDN1, RTN4R, S100A12, S100A9, SARS2, SEMA4D, SLITRK5, SPATA20, SRA1, SUB1, TAC1, TAPBP, TESC, TF, TNFRSF19, TNFRSF1B, TP53I3, TPSAB1, TREM1, VIM

Column: mmc3.xlsx-S4A_MR_in_UKB-PPP_cohort-exposure
Genes (40): AIF1, ATOX1, BCAM, BMPER, C5, CCL28, CD177, CD46, CHRDL2, CLIC5, CST1, CTSB, CXCL16, DPEP1, EFEMP1, F11, F2, FCGR3B, GMPR2, GZMA, HEBP1, ICAM5, IL16, IL1R1, IL22, ITIH4, KIR2DL3, LILRB1, MBL2, MMP7, NPTX1, PDGFRB, PLAUR, RTN4R, S100A12, TF, TNFRSF19, TNFRSF1B, TP53I3, TPSAB1

Column: mmc3.xlsx-S4B_MR_in_Fenland_cohort-exposure
Genes (23): AIF1, ATOX1, BCAM, BMPER, CD177, CD46, CLIC5, CLN5, CRP, DPEP1, ELMO1, EPHB1, FLRT3, GMPR2, HEBP1, LIMA1, MICA, PDK1, RAB31, RAB6B, S100A12, SRA1, TESC

Column: mmc3.xlsx-S6_Differential_analysis-Gene_symbol
Genes (24): AIF1, APOM, ATOX1, B3GAT3, BMPER, BTN3A3, CD177, CLIC5, CRP, DPEP1, EPHB1, F2, FLRT3, GMPR2, HEBP1, LIMA1, MICA, MMP7, RAB31, RAB6B, S100A12, SRA1, TAPBP, TESC

Column: mmc3.xlsx-S7_TWAS_result-exposure
Genes (16): AIF1, B3GAT3, BTN3A3, CD177, CLIC5, EPHB1, FCGR3B, GMPR2, HEBP1, LIMA1, MICA, RAB31, RAB6B, S100A12, SRA1, TESC

Column: mmc3.xlsx-S10_MR_of_eGFRcrea-exposure; mmc3.xlsx-S12_MR_of_albuminuria-exposure; mmc3.xlsx-S13_MR_of_hematuria-exposure
Genes (25): AIF1, APOM, ATOX1, B3GAT3, BMPER, BTN3A3, CD177, CLIC5, CRP, DPEP1, EPHB1, F2, FCGR3B, FLRT3, GMPR2, HEBP1, LIMA1, MICA, MMP7, RAB31, RAB6B, S100A12, SRA1, TAPBP, TESC

Column: mmc3.xlsx-S11_MR_of_eGFRcys-exposure
Genes (24): AIF1, APOM, ATOX1, B3GAT3, BTN3A3, CD177, CLIC5, CRP, DPEP1, EPHB1, F2, FCGR3B, FLRT3, GMPR2, HEBP1, LIMA1, MICA, MMP7, RAB31, RAB6B, S100A12, SRA1, TAPBP, TESC
